Paper: PMC7419713
Gene lists read by software from the paper's tables and supplementary files (Rummagene). Names were converted to human gene symbols, whatever the organism studied; row order is not kept.

Column: mmc4.xlsx-List_100_genes_Upregulated-Gene
Caption: Table S3. List of Differentially Expressed Genes Commonly Shared Between ALDH+ Cells of Patient Samples and ALDH+ Cells of the MCF-7 Cell Line, Related to Figure 2
Genes (83): LAMB1, EPAS1, PRSS23, PDLIM1, ARHGEF12, BBOF1, ENAH, SERPINE1, GLI3, A2M, MGP, COL12A1, LXN, CD59, KRTAP21-1, FLRT3, MAD2L1, GSTA4, MAP1B, LIMA1, EGLN3, TNFRSF21, TSPAN13, KRT7, TGFB2, MYO1B, GNG12, BAIAP2L1, BPIFB1, PLAAT3, CDH3, UGCG, GPNMB, TFF1, C19orf33, CAMSAP2, PLS3, SLPI, VTCN1, ITGB8, OCM, C9orf152, RFPL4AL1, PRLR, IL1R1, EFNA5, CEACAM6, CP, RBP1, FAT1, CRIM1, CLDN1, ITGB6, IL6ST, CAV1, APOD, RBMS2, PARVA, CXCR4, LCN2, NUPR1, ITGA3, RND3, NTN4, TIMP1, PHLDB2, AGR3, EFEMP1, CCN1, GPRC5A, TGM2, NFIB, WLS, MUC1, APBB2, SH2D4A, PLAC8, IFI27, PAK6, CLU, MPZL2, PXDN, ANTXR1

Column: mmc3.xlsx-Table_S1-Gene_Symbol
Caption: 0.05 between the two ALDH cell populations among the 18,752 genes with measured expression (**Table S2**)  Table S2. List of Genes Differentially Expressed Between ALDH+ and ALDH− Cell Populations in Patient Samples, Related to Figure 2
Genes (492): RAB27B, SLC44A4, EGLN3, SCNN1A, TEAD2, NFXL1, ENAH, TJP1, CCR7, NID2, FERMT2, NMU, MGST1, KRT18, OR10G9, STEAP1, CAMK2N1, S100P, LBP, MLLT11, CTTN, PLOD2, SERPINB2, ITGB8, COL12A1, CRIM1, TMEM14C, LAMB1, GATA6, AXL, PLAAT4, HNRNPA3, EPAS1, GET1, SCGB2A2, FN3K, TIMP1, CLU, PERP, MAP1B, GPNMB, LGI2, ESRP1, GRIA2, MSANTD3, TCEAL2, CLEC5A, MACC1, PLAAT3, RAB13, TGFB2, SULF1, GLI3, BAMBI, TFAP2C, CD1A, ZNF101, LCN2, SBSPON, LRRC26, PRSS23, CEACAM6, RARRES1, RPSA, MYL9, SLC34A2, TSPAN6, TSPAN1, LUM, OPTN, LAMB2, C1QB, PLD3, ASS1, CLIC4, TFAP2A, TPM1, CFI, GPRC5A, KLRB1, CCND1, SLC44A2, BACE1, BACE2, CD248, MAGED1, MGST3, BGN, SPDYE5, MT1G, CYB5A, CENPW, CHI3L1, PTPN14, NUPR1, ERBB3, CFAP36, RFPL4AL1, ASGR2, PABPC1L2A, EPGN, ERRFI1, TCEAL1, ZNF845, EMP1, TPM2, ICAM3, APBB2, IRAG2, ATP9A, TSPAN15, TFF1, FMOD, MT1M, SELENBP1, CYP4X1, LDOC1, AZGP1, VEGFC, C1orf198, CD59, CFH, RBFOX2, CREB3L1, C1orf21, LGALSL, PID1, IL1R1, CCDC92, ELAPOR1, MYO1B, CALB2, NFIB, TIMD4, TGFB3, GPR18, WFDC2, THY1, ITGB6, MINPP1, ADGRD1, CCR2, TMEM263, VCAN, COL1A2, NQO1, KCTD3, LXN, TPD52L1, KIAA1217, GZMK, JCHAIN, DYNLT1, MPZL2, IQCK, ENPP2, AP1M2, SERINC2, GALNT6, EVA1C, C3orf52, FEN1, MARVELD2, F3, MMP2, OSMR, FLRT3, C1R, SMPDL3A, TM4SF1, MYO6, FBLN5, DPP4, PPP2R3A, PDPN, TMEM86A, C1QC, TLE1, NFIA, NRSN2, AGR3, OCLN, FXYD3, CD48, XCL1, DSTN, RGS18, S100A16, RBPMS, CDH1, SEZ6L2, TJP2, TDO2, PTGDS, RASEF, FDCSP, FNBP1L, CDCP1, NTN4, PROS1, AOAH, GPRC5B, SORL1, SLFN12L, DSC3, RNASE2, EFNA5, LIMCH1, RBP1, CEMIP, NKG7, IGLL5, SPTBN1, STC1, ARHGAP29, TSPAN5, NBL1, C3, RGS4, CXCL17, CPE, SPARC, CD9, AQP1, FOXA1, MGP, TOX, PLCL2, GZMA, HIBADH, UGCG, PLEKHS1, KRTAP21-1, SPRY1, SELENOP, RHOC, SLPI, GLYATL2, PFN2, SPR, RBMS2, GSTA4, SYS1, BET1, CST7, QPCT, PDLIM3, SUMO2, C1S, PGBD4, IFI27, KITLG, CD3G, GOLM1, GOLGA8A, A2M, PARVA, TNFRSF12A, PRKCH, PRLR, CAMSAP2, TFAP2B, SELL, CYP4Z1, PPFIBP1, SYT17, CD151, LRRC69, UGDH, LGALS3BP, MNDA, LBHD1, F11R, CD69, EPHX1, TSPAN13, FOLR2, CCN1, PXDN, SH2D4A, SLAMF6, THBS2, PDZK1IP1, ANTXR1, TMC5, PTGR1, TACSTD2, LRRN1, PBX1, CNN3, ITLN1, GSTM4, NEDD4L, PAWR, WNT5A, CAP2, AKTIP, DCLK1, UPK1B, BAIAP2L1, GOLPH3L, CYB5R2, TMEM176A, HGD, SULF2, TMEM54, CLEC10A, IFNG, SGCE, ALDH1A1, SLC7A2, GBP3, GPX3, TNFRSF21, APOC1, KRT19, C1QA, P2RY13, PSG7, SPATS2L, MUC1, ITGA3, IL6, PLS3, OCIAD2, EMP2, CX3CR1, CLDN1, RASSF8, CRABP2, CXADR, SLC39A6, CRYAB, CCL22, IGFBP6, TMEM14A, CLEC4E, RAB25, PAK6, CD28, FCN1, PRG4, FAT1, GRAMD2B, GATA3, DHCR24, PLAT, DCBLD2, MT1H, S100A14, CEACAM1, IFT43, IGFBP3, ENPP1, LOX, S100A1, S100A13, PHLDB2, PAPSS2, TFF3, CTNNAL1, PPP1R3C, CAV1, SH3RF1, EFEMP1, CXCR4, FSTL1, AAMDC, PLA2G2A, SMIM14, IL6ST, VCAM1, ADIRF, FAM114A1, TGM2, DCN, MAL2, PPIC, MPZL1, ARHGEF12, TCEAL9, CLDN4, WLS, PLAC8, SMARCA1, LAPTM4B, CA12, GNG12, RDH10, CMBL, ZDHHC9, PCYOX1, H3-3A, CYBRD1, SELENOM, TOM1L1, LRP2, KRT8, DDAH1, NCKAP1, APOE, CD1C, WEE1, EHD2, MXRA5, CALD1, RARRES2, ELF3, NUDT12, MAD2L1, GNLY, JUP, FAM229B, DSG2, GSTM3, NEO1, GPC4, RND3, BPIFB1, CD96, TREM1, SERPING1, CP, EGFL6, LILRA5, GJA1, ZNF395, CCDC80, CDON, DEFB131A, ANXA3, EFNA1, C19orf33, CDH3, KMT5A, C9orf152, NDUFA8, SLC40A1, CNTF, FABP3, S100A12, SERPINE1, ALDH2, PTGIS, SDHC, UCHL1, IGFBP4, DSP, VTCN1, MUCL1, RAI14, CADPS2, PEG10, CEP15, EPB41L4A, KRT7, MAGED2, LIMA1, GAPT, SGCB, POLB, PMP22, DHCR7, AGR2, TNFRSF11B, PLTP, PDLIM1, OGN, TCEA3, USP53, OCM, RHPN2, SEMA3C, IKZF1, BBOF1, APOD, OSR1, ABI3BP, SLC28A3, ARHGAP15, DNAAF11, EPCAM, ZBTB7C, TEAD1, NNMT, YAP1, FBXO32, CLEC7A, SDC4, CD3E, MORN2, CCN2

Column: mmc3.xlsx-Table_S1-Ensembl
Genes (491): OCM, TDO2, MGST3, NUDT12, TOX, PPIC, EPGN, GBP3, DCN, DYNLT1, MPZL1, MYL9, TREM1, PID1, GJA1, OPTN, TEAD1, RDH10, BAMBI, MORN2, TCEAL2, TOM1L1, SERPINE1, GZMK, COL1A2, LGALSL, EPB41L4A, ZNF845, MAGED1, SLFN12L, C3, PLA2G2A, PRSS23, SH2D4A, PPP2R3A, KLRB1, LBP, RARRES1, CX3CR1, TGM2, SELENOP, KRTAP21-1, CAMK2N1, ANXA3, GATA3, THBS2, GOLGA8A, AZGP1, MAP1B, FN3K, ADIRF, CD3G, MNDA, NRSN2, MYO6, YAP1, EHD2, IFNG, IGFBP4, CD1C, NEO1, NKG7, CPE, EMP2, PDPN, SERINC2, MT1H, ARHGAP29, PLTP, CFI, KITLG, IGLL5, ITGB8, CYB5R2, PXDN, C3orf52, NCKAP1, FBLN5, PROS1, PSG7, OSR1, RGS4, TMEM14A, MT1M, TFF1, WLS, CHI3L1, TMEM176A, DCLK1, GET1, MINPP1, SLC34A2, LIMA1, CREB3L1, ZBTB7C, SELENBP1, SLC40A1, PRG4, AXL, CFH, EFNA5, C1orf21, CNN3, FOLR2, RHPN2, CRYAB, EPHX1, CXCL17, PLD3, SDC4, TIMD4, S100P, SORL1, CD96, FAM114A1, CYP4X1, LDOC1, RNASE2, MAD2L1, VEGFC, GPRC5A, PDLIM3, CCND1, MLLT11, PGBD4, OGN, BAIAP2L1, SCNN1A, SCGB2A2, OCIAD2, CEP15, EFEMP1, CCN2, ASGR2, CDON, DSC3, SDHC, CLIC4, MPZL2, IL6, GALNT6, BBOF1, S100A16, SLAMF6, SPATS2L, VCAM1, KCTD3, OR10G9, ATP9A, TFAP2A, P2RY13, CCR7, TFAP2B, EPCAM, CD28, C1R, MGP, AAMDC, GSTA4, FNBP1L, SLC39A6, VCAN, SEMA3C, ERBB3, GSTM4, LRRC26, PRLR, EPAS1, CD48, EMP1, AGR2, NTN4, BET1, UGDH, FCN1, SPDYE5, HNRNPA3, TSPAN6, FOXA1, KIAA1217, LRP2, FABP3, SGCB, PLAAT3, FAT1, PFN2, FMOD, DNAAF11, ITGA3, CCL22, ANTXR1, KRT18, RBP1, RAB25, SMPDL3A, SLC7A2, XCL1, CLEC7A, DHCR24, TM4SF1, PRKCH, TLE1, CD59, CD151, CP, ICAM3, ALDH1A1, C1QA, MGST1, CAMSAP2, KRT7, GOLM1, RAB13, TSPAN15, CTNNAL1, MMP2, IFI27, PTGR1, ITLN1, MXRA5, CADPS2, ASS1, FLRT3, CD9, CEACAM6, CCR2, NFXL1, LBHD1, H3-3A, CLDN4, TNFRSF21, CENPW, LAPTM4B, VTCN1, APOD, SYS1, GSTM3, GRAMD2B, RFPL4AL1, GLYATL2, ENPP1, ARHGEF12, LILRA5, HGD, TSPAN5, NEDD4L, ALDH2, PBX1, BACE1, LOX, CA12, PTGDS, SLC28A3, OSMR, MARVELD2, MUC1, CYP4Z1, LAMB1, SEPTIN8, CLEC5A, MYO1B, SBSPON, NFIA, ADGRD1, TJP1, ZNF395, UPK1B, DPP4, CD69, WFDC2, TCEA3, CXCR4, DSG2, C9orf152, TCEAL9, SMIM14, RBPMS, CNTF, ZNF101, AQP1, S100A13, PLAC8, FAM229B, IRAG2, GOLPH3L, LCN2, LGI2, SPR, KRT8, PERP, SELL, PPP1R3C, RAI14, TMEM14C, CLEC4E, NFIB, PABPC1L2A, FEN1, GPNMB, MAGED2, AGR3, UGCG, TSPAN13, PLOD2, CLEC10A, TCEAL1, C19orf33, PCYOX1, NDUFA8, IQCK, UCHL1, TMEM263, EVA1C, RBMS2, F3, GPX3, GZMA, MUCL1, CD3E, RND3, PLEKHS1, EGFL6, CYB5A, IL6ST, IKZF1, CAV1, CFAP36, GNLY, JCHAIN, CYBRD1, PARVA, OCLN, FSTL1, SH3RF1, CRABP2, CTTN, TJP2, KRT19, TNFRSF11B, C1S, RAB27B, ELF3, NMU, PAPSS2, TGFB2, GPR18, APBB2, GPRC5B, PLS3, CDCP1, TFAP2C, TSPAN1, SERPING1, CRIM1, CEACAM1, CMBL, SULF1, QPCT, COL12A1, S100A1, PDLIM1, GNG12, PMP22, C1QB, PEG10, SLC44A4, TNFRSF12A, RBFOX2, IGFBP6, PHLDB2, SPRY1, TIMP1, LRRC69, BACE2, NQO1, TACSTD2, LAMB2, RHOC, LIMCH1, TPM1, SUMO2, THY1, TEAD2, FDCSP, TGFB3, CD1A, C1QC, SLC44A2, TPM2, PLAT, CXADR, ITGB6, TPD52L1, KMT5A, WEE1, ERRFI1, LXN, SERPINB2, NID2, APOC1, IFT43, NUPR1, RARRES2, FERMT2, ABI3BP, ARHGAP15, DHCR7, SYT17, S100A12, CDH1, APOE, IL1R1, A2M, MAL2, RGS18, SGCE, GATA6, SELENOM, PTGIS, SMARCA1, ENPP2, DEFB131A, SPARC, PLAAT4, POLB, LUM, S100A14, TFF3, STC1, CCDC92, AOAH, CCN1, RASEF, ZDHHC9, GLI3, C1orf198, PDZK1IP1, ELAPOR1, DSP, NNMT, USP53, CDH3, CLU, SULF2, GRIA2, FBXO32, JUP, BGN, CLDN1, PTPN14, ENAH, SPTBN1, TMC5, CEMIP, CAP2, PPFIBP1, TMEM54, DSTN, STEAP1, DDAH1, CALD1, EGLN3, PLCL2, EFNA1, AKTIP, TMEM86A, CCDC80, LGALS3BP, F11R, MACC1, GPC4, CD248, AP1M2, GAPT, MSANTD3, DCBLD2, BPIFB1, ESRP1, IGFBP3, WNT5A, RASSF8, HIBADH, PAWR, SLPI, SEZ6L2, CST7, LRRN1, FXYD3, RPSA, MT1G, CALB2
